Gene lists read by software from the paper's tables and supplementary files (Rummagene). Names were converted to human gene symbols, whatever the organism studied; row order is not kept.

Genes (1528): UBE2QL1, HIVEP2, MED6, ACSS3, CALM1, SRP9, PEX26, CPOX, GPRC5B, BCL9, SEMA3C, CAVIN1, RNF181, SNX19, ARHGEF12, BRD4, TLK1, MYBPC1, EXOC8, DIPK1A, RAB2B, MINDY2, TRIO, RBFOX2, EIF4E2, RORA, CREB1, ATP6V1H, EML1, HEATR5A, PWWP2A, HSF2, TRIM69, FKBP5, CALM2, PROSER1, ERLIN2, TMEM87A, BRD10, RCAN2, PER3, USP39, EIF1AD, HTT, CXCL16, ZBTB26, CNTFR, TP53INP2, HADH, ABRAXAS1, ASH2L, PSME4, VPS54, RNF19A, SLC25A23, ARPP19, PAFAH1B1, EDF1, RPF2, RMI1, FGL2, SERP1, API5, FPGT, NEDD9, AFF1, IGFBP5, ABHD3, MSL2, LMF1, SLC25A12, RBM33, NFAT5, FARSA, SEMA6A, IKBKB, HDLBP, STAT3, EMC10, CAPRIN1, RFLNB, FYCO1, NUP133, STRADA, SLC47A1, KBTBD4, OSBPL9, ZNF706, ANP32B, PKN2, MAGI1, ECI1, MAPRE3, RPA1, BAG3, USF2, SAP30L, MAP3K2, SEC24C, AFF4, MLIP, CYBRD1, HK1, SLC38A7, GPD1L, CUL1, SCP2, GSTM2, PEAK1, HACD2, ING4, LPIN1, SLC39A14, MYCBP2, HP1BP3, HSP90AA1, DIAPH1, EID2, RBMX, ABHD17B, TP53RK, VPS53, MLEC, OLFM1, SHROOM4, ZBTB20, P2RY2, ETNK1, AHCYL2, TBCA, SP2, U2SURP, MAPT, NDEL1, CNIH1, CITED2, ANGEL2, PEX19, GBP2, SMC5, WNK1, SCNM1, NFIC, TTC7B, SORBS3, ROCK2, URI1, TNPO1, VGLL4, HSP90AB1, MET, SPG21, MAX, UBR5, CAPN7, GFM2, DNAJC18, ACTA2, PPP2R3A, ANXA4, SMAD2, PRRC1, MED26, SMAP1, NR3C1, VAMP4, TMX4, HDHD2, BAZ2B, BLTP3A, CHAMP1, ZNF827, RNF167, CRTAP, KIF1C, CLOCK, UNC50, ABI1, G6PD, ACBD5, DENND2B, SLC16A7, RPL9, ITGB6, ZDHHC21, PCCB, ANKRD17, HELZ, ZMIZ2, SCYL1, BIRC6, PDCD7, SEPSECS, LTBP1, LIFR, SRXN1, KHSRP, TOX4, TCTN3, HEATR5B, HLA-DMA, EIF4EBP1, KPNB1, DNMBP, ASPN, EPS15, BAG4, ZNF25, MAGT1, NCOA3, ATF2, HIGD1A, HEYL, PRDX4, USP34, XRCC5, NAA25, TTC3, CXXC5, KCND3, NRIP1, TBL2, LMAN1, RNF10, SUN2, SRL, EPB41L2, CMYA5, RNF139, RBFOX1, CTDNEP1, KIAA1958, PSKH1, SMARCC1, PCBP1, RRAGD, ZNF264, C1GALT1, NMT1, SEC31A, ZNF253, RNF141, FOXP1, YPEL2, APEX1, PDE5A, ATF7IP, BCLAF3, TK2, PDP1, GLCE, PRCP, ATP2B4, SNX13, SLK, PPP1R9B, ACADM, CLIC5, PDP2, CCNG1, ZBTB38, BCAP31, PTPA, TOMM70, RSPO3, MME, ARID1A, RHOBTB1, TMEM60, ZNF672, PSMF1, SNW1, WAC, DOCK4, ARMC10, ALG10B, STX6, CSGALNACT2, GLUL, STK24, ANKRD40, RFC1, GLG1, OAT, FOXN3, ZFR, SAMTOR, CA14, PUM2, TMEM108, ATP1A2, ZNF451, NIPSNAP3B, CSTF2T, IPO9, TMX2, TBC1D15, UBA1, NFATC2, FTSJ3, RBM27, VPS45, OSBPL6, TMEM87B, HMBOX1, PSMA7, RSBN1L, FBXO7, UBIAD1, CTCF, CC2D1B, DICER1, RC3H2, MDH1, ZBTB6, DNAJB1, MKRN2, GAS2L1, NOTCH2, XPNPEP1, PICALM, RAB11FIP2, DNAJC11, SNX3, C19orf12, TTN, KIAA1671, LIN7C, UBE2K, SNRNP200, ZFC3H1, LAMB1, EMD, CAAP1, SCO1, MYOM3, REV1, PCNX1, SLC12A6, OSBPL8, CNST, BAG2, ARPC5L, GFPT1, CEP350, RAB2A, MAP3K20, BTBD6, LRP5, SBNO1, CENPC, SEC11C, CLCN3, RLIM, RAB5A, ZNF644, PHF6, SELENOI, OSBPL11, BIRC2, MOGS, SLC35E2B, ATP8A1, B2M, COIL, DPY19L4, PACS2, ABHD13, KRAS, PLD3, CLIC2, KTN1, RWDD2B, ASXL2, SPECC1L, SELENOT, RPL41, NEMF, FRZB, SUPT7L, PAM, PFKM, NT5C2, TXNDC9, UBE2H, PRRC2B, TIMP3, PPP3CC, NADK2, NBAS, SYNGR1, UBE2R2, EGFR, VAMP2, CREBBP, DNPH1, HINT2, MPHOSPH9, ARRDC4, TSPAN4, SDCBP, POPDC3, SCAMP2, AMN1, SLC11A2, REL, RAB7A, ZER1, TWF1, PEMT, CPT1B, MPP7, ELOA, WBP2, PPP1R11, BCKDHB, ELAC2, DENND5A, ZNF207, IL17D, FNDC3B, MAPK3, NOL11, TMCC1, TRPS1, NEO1, PSMA3, DENND11, MCM6, RAB3GAP1, ATP5F1A, BRWD3, YIPF6, ABHD2, TMEM143, ZMAT3, GFOD1, DNMT3A, DNAJB5, TEAD3, ZFP91, ENPP4, SON, MSANTD4, HIPK3, FAM20C, MFN2, RNF40, GATAD2A, MYO18A, NEDD4, PPP4R3B, BRD2, RIMOC1, NCOR1, ARF1, PAPOLA, ASF1A, GGCX, AP3D1, IRF2, LRRN1, EIF4ENIF1, TENT5C, HMGN1, CD164, CRADD, NUCLEOLIN, BAG5, C1R, ARK2C, HNRNPA2B1, AFG3L2, KIAA1217, GPATCH8, TNKS2, BCL7A, SETBP1, MAST2, CREBL2, DNAJC13, CCDC80, QKI, SLC25A16, WDFY1, ZNF148, SATB2, FOXK2, PLBD2, TACC2, BICRAL, LRPPRC, FKBP4, C6orf136, INTS7, ATP1A1, UBR1, CAMK2B, RPL15, NUDCD3, TXNIP, UTRN, ATOSA, ANK1, GADL1, RERE, DYNC1H1, MGLL, SMIM12, DGLUCY, C5orf22, NDUFB1, RNASEK, AMOT, RAB22A, UBQLN1, TTC17, AGMAT, PACSIN3, ZNF532, FGD4, PPP2R5A, RBM28, MPLKIP, TFPI, MED23, CSPG4, CPED1, ZCCHC3, KLHDC3, PSEN1, SHLD2, PIAS1, WBP4, HLTF, ANKIB1, RNF38, RASA2, TUBA1B, CTNNB1, PIAS2, BCL9L, MED28, DBP, NINJ1, POPDC2, HAT1, UBE2V2, APH1A, FBRSL1, OGDH, YES1, GPCPD1, ERMP1, VPS13A, CTDSPL2, ANKRD23, CAPZA1, CYFIP2, PPM1L, JARID2, LARP4, ITIH5, PCID2, STXBP5, URGCP, NAMPT, OBSCN, MINDY1, CCDC117, UBXN4, CD36, FBXO30, SYNE2, CIROZ, CAPN1, ARB2A, HMBS, DDX52, RRBP1, SNIP1, ACTB, DDX42, MRPL15, UBALD2, ZMYND11, SURF1, ARMC1, SDHB, PLEKHA1, CNOT1, ZNF260, SOS1, NOTCH3, LNPEP, SLC35A5, TMT1A, USP38, MAPKAPK3, EBF2, RAPGEF2, XPNPEP3, RETSAT, HBS1L, BCL7B, FUBP1, NANP, SS18, FN3K, SMARCA5, ZXDB, LRRFIP1, LSM14A, SNX2, FEZ2, LYPLAL1, ZCCHC17, GNAI2, PAPOLG, ZCCHC4, CEP43, ADIPOQ, ENY2, SLC19A2, MAN1C1, PDE12, DCP2, ARHGAP10, DIXDC1, TEF, PRPF18, BET1, PLEC, GAN, RPS9, RHOT1, LYVE1, PTPRA, RGS5, KARS1, PRKCQ, RBBP5, TRIM33, CARNS1, HERC1, PTPN1, SLC2A5, TASOR2, PKM, KDELR2, CLDN12, PEX14, RB1, SCYL2, SLC9A1, SLC30A1, TSEN15, HOXB4, EIF2AK2, USP9X, STAMBP, ATP6V0C, UBE2J1, SYNE1, SMU1, ATXN1L, ARL6IP1, ZNF91, NAB1, PDLIM3, CNOT8, ST6GALNAC3, DMXL1, MRPS30, ANGPTL1, RPL22, JMY, KPNA3, LYSMD1, ACTMAP, ZSCAN31, TET2, RNF111, MYO1B, THAP12, LMBR1, MAPRE1, GNPTAB, SIPA1L3, VPS52, CLASP1, MICU3, HBP1, BABAM2, ANKRD13C, MON2, ACTR3, EIF2B3, CAMKK2, MAB21L1, TSPAN9, GOSR1, C9orf78, VMA21, USP28, SURF4, ADPGK, NR3C2, PRKG1, LDHA, GIMAP6, BDH1, USP22, TM4SF1, SEC23IP, TRIP11, CLPTM1, PIP4P2, THRB, FARSB, STAG2, PXDN, PPP1R3C, MYLK, DENND2C, RPL17-C18orf32, OPA3, KMT2E, COL6A3, DIMT1, RAD17, MAF, ZMIZ1, CCSER2, MIEF1, KCNQ5, IRF2BP2, SLC35B4, CAND1, MTPN, AMPD1, IFT46, NATD1, ILK, NUMB, WDR47, CLPX, BOD1L1, NFATC3, TMEM106B, NDUFA9, SMARCE1, ARFGEF2, TMEM167B, ZC3H6, TMTC3, ANXA2, ZBED6, H6PD, MCTS1, PIGZ, CTR9, ITCH, ZFYVE16, FNBP1L, FAM168B, PIK3R1, HSD17B4, HSF1, ACSL3, TAOK1, THOC2, TP63, ALG9, PARP11, SAMD8, LTN1, ASB15, RETREG2, COL4A4, FNDC3A, ZFPM2, ZBTB21, CNP, HYCC1, ZNF423, MTHFD2, PPIL1, ARNT, MRPL19, MTHFD1, XPO6, SNX14, GLS, TMEM259, SEC62, AP3S1, TUBB, IRF2BPL, STXBP3, DHX29, PPP2R1B, RPUSD4, PGM5, EIF4G2, IPO5, YIF1B, TSLIG3B, KCNS3, PRR13, SPARCL1, CYP2U1, PCIF1, MCPH1, SLC36A2, UBXN2A, SRSF6, PER1, KLHL31, LIN52, TXNRD1, GPT2, HIPK1, CLUH, WDR36, SAFB2, ZFP36L2, CDC42BPA, ENTREP1, MED1, NACA, NEDD4L, KMT2C, MYLK2, HNRNPA3, ATG4C, FAM110B, CCT4, TSLP, FBXO40, FBXO38, PCBP2, PDGFA, DDX3X, ZNF8, PSMG2, FBLN2, PALS1, PTBP1, PARVB, TMEM168, PPTC7, CCNY, TSPAN18, TMEM170A, PBRM1, GPATCH2L, EIF3B, METTL17, PCTP, TIMM10B, PTPN3, ECPAS, DDAH1, SPATA20, NCK2, ZKSCAN8, CDK14, SEC16A, SMCHD1, INTS2, BSDC1, AMBRA1, ALG2, CCDC107, PTBP2, KLF15, ATXN2, ATG3, PABPC1, TBC1D23, PYGM, CALML6, RC3H1, GAB1, PRDX1, PDE4A, AMIGO1, STRIP1, CCDC50, GPD2, CREM, PKIG, ARAF, UFM1, NOTCH1, UHMK1, ATG14, ZEB2, CPEB3, CRK, SMAD4, NUMA1, ZXDA, MEIS1, MYLIP, GYS1, FAM217B, CERS2, ZNF774, SIAE, CLPTM1L, FOSL2, XK, HOXA13, CD2AP, JCAD, OXCT1, LCOR, DYNC1LI1, FOXN2, DDHD2, MECP2, PIK3C2A, CPEB4, ARL5A, CSNK1D, NRAP, NEK9, ARHGAP5, FBXO6, PTPRG, CTTN, CCDC51, ABCE1, USP31, MED13L, CORO1C, AHDC1, CCSAP, COQ5, RPS6KA3, SLC35D1, BAZ1B, IFNAR1, COA1, ADGRA3, RBM24, USP15, RBMS3, AP2B1, ABRA, ZNF652, SSBP2, YAP1, DNAJC5, NCKAP1, C6orf89, TUBE1, PHIP, H2BC4, OARD1, VPS8, AKAP11, SEC24B, DCAF10, COA3, EXOSC6, KDM5A, TIA1, ARHGEF18, GORASP2, TMEM41A, SFXN1, MRTFA, MAP4K5, NDFIP2, MOB1B, PTAR1, SMIM14, FIP1L1, DMD, ATP5F1E, ZNF721, GNA12, NPLOC4, DHPS, EIF4G3, NME2, PGD, CDK12, WDR6, RNF213, MYF6, IL1R1, KANSL3, SLC25A40, SPRED1, KBTBD6, CYLD, CNN3, GPAM, CDK9, PLEKHB2, IPO8, AZIN1, PPIG, ARRDC3, SH3GLB1, CYP4X1, LATS1, ABI2, TENT2, UPF1, PAFAH1B2, CIAO2B, LRRK2, FAT4, ALDH1A1, EIF1AY, PLCD4, GTF2B, MKRN1, BPNT2, ASH1L, PDE4D, MTOR, PBX1, NCOA2, DENND4A, MAP1B, PHAX, SEPTIN2, CACNG6, CWF19L2, RAB40C, AUH, PTTG1IP, SGCD, NCOA1, ZNF383, LSMEM2, SMURF2, KLHL41, LAPTM4B, TMX1, NDUFS1, ADGRE5, ARHGEF6, GABARAP, DHX36, SNX9, PPM1K, DPYSL3, POGK, ZNF24, KLHL8, QSER1, COPRS, NF1, CLTC, CARD10, KLF7, NXN, SLCO5A1, CDC50A, APOOL, RANBP6, NRP1, ZNF516, MTMR2, HDAC9, HOOK3, ANKRD10, NDUFAF8, TYW3, USF3, TPM4, UACA, HPS6, SPAG9, AP1G1, VPS11, CFAP97, MTMR12, SLC10A7, HDAC4, CCNC, FYTTD1, ABCA5, VAT1, ATF6, ARF4, SRPK2, CD47, ACVR2A, ZW10, XIRP2, SUGT1, HDAC2, SEMA4D, VEGFA, SENP6, ARFIP1, KMT2A, DHX15, PLAGL2, TMEM120B, VPS35, FECH, SSR1, ACBD6, RAB6A, GMFB, XPO7, KAT7, RNF14, OSBP, GTF3C1, SNX17, ATP2B1, NXT2, MMUT, PRMT7, MLYCD, NRAS, SMG7, ABCA1, RTN3, CISD2, HNRNPC, MTMR6, ZFP36L1, PPARGC1A, SLC44A2, STAM2, RBBP9, SH3BGRL3, MARCHF3, PM20D2, PSMB1, SLC29A1, FKBP8, GNAQ, GSN, ITSN1, TMEM38A, MTSS1, TACC1, DDX17, SEC63, DCUN1D5, STRIP2, NFE2L2, TMEM38B, SLC30A6, EIF2S3, MED14, DIP2C, ALDH2, PLAAT1, UBN1, EIF2AK1, MRPL16, EBAG9, SRSF9, L3MBTL1, FERMT2, STARD7, RDH14, FLNC, WDR1, DVL3, SPTB, UBE2O, SCAF4, ZMYND8, NSD3, TRUB1, ZC3H11C, BNC2, MPDU1, ROCK1, OTUD5, UBE3C, SLC39A9, SLC37A3, ESR1, DOLPP1, TRMT6, SPATS2L, KDM5C, ARID2, LGR5, PCNX4, TOP2B, ABCC9, PLP2, SAP130, ARHGDIB, PIGT, CRIM1, UBAP2L, SLC25A25, ANKRD13A, IDO1, AGBL1, SOX6, ELK3, PALLD, PANK1, TCF7L2, FZD7, ZNF232, FOXK1, SCFD1, RAB8A, TRDN, PTCD3, KBTBD7, PANK3, SIN3B, HCFC1, LSG1, MEA1, PPP1R9A, LIG4, IMP4, TMEM39B, NBN, IMPACT, DMPK, NHLRC2, TNS3, DGUOK, TAX1BP1, FBXO11, PIK3CB, NUBPL, NDRG3, OCIAD1, EIF2B1, TDG, BBIP1, DDI2, FBP2, ASPH, OTUD3, SCAMP1, BLTP3B, ZBED3, FBXO28, COMMD9, STX12, ASXL1, MAP4K3, ANP32E, PPA2, ACAP2, ORMDL2, SLC25A30, POLR2K, GSE1, MTMR3, VKORC1L1, ZNF592, ZBTB4, ATE1, HOMER2, BTBD9, JUND, ZFYVE9, KALRN, LRCH1, ITGAV, WBP1L, NIBAN1, RAB5C, SMC1A, ERBB4, GTF2IRD1, PSMG1, EOGT, CACNA1S, PPP1R10, PARD6B, C2CD5, IBTK, SSPN, TNS2, TET1, RAB18, TVP23B, EWSR1, SLC4A7, NR1D1, ZNF639, ABHD8, ITFG1, SRSF1, FILIP1, ASCC1, SP4, FBXO33, OSGIN2, NELFCD, SRRM2, TCF4, MAZ, MTA3, SLC35A3, PRPF8, PHC3, ARL3, STX17, COPB2, PPP1R12B, CRYZ, UBR2, GARS1, NEB, CASD1, ELF1, EFNB2, SH3D19, TRA2B, PPIB, STT3B, LASP1, GIGYF2, SPIRE1, ZNF792, MED15, SPG11, NIPA1, HACD3, VCPIP1, SPTY2D1, CSDE1, NOL10, DAPK2, HSPBAP1, SERINC1, WARS1, TBC1D5, PIK3C3, SNTB1, ZNF805, CKAP5, LRR1, RNF6, SLAIN2, NXPE3, ASCC2, DCN, G3BP2, NDST1, PCNT, KCTD3, STOML2, TECR, RAPH1, ANKMY2, DEDD, VRK3, WIZ, TAF4, CHTOP, CEP170, MSS51, PWWP3B, GRB2, GOLPH3, ABHD10, ATP6V0A1, TBC1D22B, SEPHS2, SLTM, RALGAPB, ATP6V1B2, MRPL4, FBXO21, TBC1D19, CORO1B, HACE1, GTF2H1, CAP1, MCEE, TMEM47, TTYH2, MBTD1, KCNJ2, TRIM8, AHNAK, SHPRH, SEC61A1, PPP6R1, CALU, ARHGAP28, BBS10, TNIK, INTS3, MAPK1, CEBPZ, PREX1, ZCCHC14, ZNF281, SLC30A5, ADAR, NIPBL, ADAT1, TBL1XR1, PRKAG3, EIF2D, TTC19, TMTC1, FIZ1, SMAD3, FRYL, SLC25A34, DENND4B, DEPTOR, FBXW5, TUFM, NBEA, DAG1, RNF138, PAICS, BHLHE41, PHF21A, PCSK6, PRKACB, NPC2, FSD2, DNM1L, LRCH3, SLC16A3, MXD1, LRRC2, SUZ12, EEF1A2, FRAS1, USP46, IREB2, MED17, AMOTL1, CLTCL1, RNMT, FLRT2, MSRB3, AP1M1, H1-10, NMD3, MIMS2, B3GALT1, HIVEP3, MIER1, TMEM70, WDR48, SAR1A, SPRING1, ATG2B, WIPI1, MRPS27, FLAD1, PHPT1, GNPAT, ACTR8, ZNF33A, DCTN4, BAG1, PNRC2, SYNM, VPS37B, DHCR24, CPSF3, WDCP, TM7SF3, CD59, MRPL42, MTREX, KRR1, NDUFA10, MATR3, BTBD3, MFGE8, KIF1B, MEX3C, COBL, FRMD6, NUFIP1, ID4, UBA3, FAN1, LRRC8A, DNAJA1, SGCB, CEP112, FAM32A, GATAD2B, SLC38A2, CCNK, FKBP14, RSF1, ZYX, CAMTA2, DYRK1A, SARS1, PHRF1, LIG3, PPM1F, NSF, PNKD, GBE1, NCOA4, EPDR1, PFKFB2, TBP, TIMP2, HNRNPU, LGALSL, PAN2, MCMBP, TOR1AIP1, PIK3CA, PSMA2, APPL1, FOXP2
Column: mmc1.xlsx-Table_S2-Unnamed_2

Genes (1527): SEPHS2, ARK2C, SENP6, ASXL2, FOXK2, SLC36A2, CEBPZ, STAMBP, FOXN3, GBE1, MSL2, CTR9, ZNF721, ACTMAP, SLC2A5, SLC25A23, SRXN1, STAG2, PEAK1, STRIP1, DPY19L4, GPRC5B, SCO1, CEP112, USP34, CTDNEP1, BCKDHB, NFE2L2, TMCC1, ANKIB1, AP3D1, GBP2, ANP32E, ZNF672, UBE3C, RNF14, RAB5A, LMBR1, ARL5A, MOB1B, PPP4R3B, RNF19A, C1GALT1, WBP1L, CISD2, ACTR3, SLC25A40, ATP2B4, G3BP2, BPNT2, HDLBP, MCPH1, SUZ12, RNF213, MAGT1, TNS3, PSKH1, ANKRD13A, NHLRC2, ASB15, PPIL1, RNF40, TTC19, MAP3K2, ASH2L, TSPAN18, PANK1, CD36, VPS53, FOXP1, DNPH1, OARD1, BAG4, GNA12, SLC38A7, CD164, RAB3GAP1, ARF4, B3GALT1, NDRG3, CASD1, IFNAR1, HAT1, SYNGR1, SNX13, PIK3R1, SNRNP200, TMTC3, AZIN1, TWF1, EIF2D, FBLN2, MMUT, TMEM170A, PRKACB, BAG5, SH3BGRL3, NCOA4, DEPTOR, RNF167, PER3, ZNF639, KLHDC3, EIF1AY, PSMA2, PHAX, GNPAT, RGS5, PIK3CB, KCNQ5, NCKAP1, CCNK, PAFAH1B1, HERC1, SLC44A2, ARID1A, PLAGL2, ATG14, PDE5A, SP2, SNX14, TBP, DOCK4, L3MBTL1, AHCYL2, CCDC51, NRAS, CDC50A, REL, EIF4ENIF1, DDX3X, UNC50, ARF1, RAD17, ZXDA, VPS35, DDAH1, LIFR, WIZ, MAF, ASXL1, BET1, ARB2A, HNRNPA3, CIROZ, KCNS3, XPO6, MED13L, CRIM1, NOTCH3, TET1, YIPF6, NIPSNAP3B, CLCN3, TEF, MED28, RSPO3, SLC25A16, SEC31A, ZNF232, RETREG2, LRRK2, HACE1, SPRED1, MED1, HLA-DMA, SCYL2, THOC2, MRPL42, RNF111, DDX42, DHX29, ZNF805, ZYX, NDUFS1, NPLOC4, TXNIP, BCAP31, PXDN, PLP2, WDR6, FBXO21, NFIC, MET, GOLPH3, TBC1D19, SEC24C, SPECC1L, FAM217B, MTREX, DMPK, FRAS1, TNKS2, DHPS, SUGT1, TSPAN4, TMEM259, TCF4, MRPL19, RAB22A, DCUN1D5, SRSF6, RBFOX2, TET2, SON, PBX1, PAICS, SCP2, QSER1, TBC1D15, SMAD4, VPS8, PPP3CC, PEMT, DIP2C, LMF1, FZD7, IL17D, PM20D2, HADH, BCL9, USP28, PPP1R9B, NACA, NXN, TK2, ACSL3, CLASP1, FNDC3B, ZFR, PDP2, NUCLEOLIN, FBRSL1, SEC11C, FBXO7, RNF6, GRB2, DCAF10, SGCB, MAPK1, MAP4K5, RMI1, ZCCHC4, ANK1, LPIN1, GGCX, MINDY2, CPED1, ZEB2, AHDC1, ATP2B1, MYBPC1, PIK3C3, MAPKAPK3, FTSJ3, USF2, TBL2, EPS15, TTYH2, TCTN3, SAMTOR, ID4, NRIP1, MTMR2, MRPS27, TMX4, KANSL3, TMEM168, TBC1D23, H1-10, DMD, VMA21, CXXC5, MPHOSPH9, ABHD10, LAPTM4B, HSP90AA1, ANKMY2, PTBP1, NBAS, SPG11, TAF4, ACTB, BTBD9, TDG, TRDN, MLEC, STAM2, CIAO2B, MED6, GFPT1, TFPI, PTPA, SCNM1, SNW1, AMOT, TP53INP2, TMEM87B, CCNY, ELF1, TOP2B, ZNF148, EXOC8, WDFY1, TASOR2, TENT5C, FBXO11, OGDH, SEC16A, CYBRD1, PHC3, PPP1R3C, ARHGDIB, ACAP2, EFNB2, GAS2L1, MIMS2, DNAJC11, PLD3, FOXN2, SEC24B, FBXO38, RNF139, FYTTD1, CAMTA2, TRIO, RIMOC1, PPP6R1, SYNE1, RAB40C, CYP4X1, SLC25A12, PTAR1, DNAJC5, ALDH1A1, SLC25A30, MAN1C1, UBE2O, PRR13, SMU1, BRD4, AHNAK, RALGAPB, ABHD17B, ATP6V0C, TNIK, IRF2, BRWD3, SELENOI, ZFP36L1, TIMP2, KIAA1671, DIMT1, GYS1, SLC38A2, GATAD2B, OBSCN, BIRC2, USP38, COA3, PPP2R3A, LNPEP, ABCC9, BAZ1B, PCSK6, SLC29A1, DEDD, TMEM108, UBE2V2, DIAPH1, ANKRD23, TECR, CKAP5, UBR2, ABHD8, GPT2, FNBP1L, ZNF592, CA14, LIG4, PPP2R1B, SLC19A2, RHOBTB1, LYPLAL1, MME, SLC30A1, RBM24, NF1, FECH, BABAM2, PGD, NPC2, MYLIP, NINJ1, C2CD5, ZW10, FKBP5, NCK2, ATXN1L, CD47, JMY, RSF1, RLIM, CNIH1, SURF1, SAP130, ACSS3, CCT4, ZCCHC14, TNS2, DBP, CPOX, MAP1B, KRAS, G6PD, OPA3, FKBP8, SMARCE1, IGFBP5, SLC9A1, HMBOX1, MAB21L1, ABI2, CD59, VKORC1L1, MPDU1, ZBTB20, SPAG9, CHAMP1, CITED2, SLK, PIAS1, NEB, ASPH, NDUFB1, EPB41L2, MCEE, EIF1AD, UPF1, TIA1, XPO7, TTC3, BSDC1, TAOK1, RPL9, CAPN1, MAPRE3, NEK9, TUBA1B, RNF10, VAT1, GTF2B, ECPAS, IREB2, CNP, CREB1, MPP7, ERLIN2, GFOD1, SLC30A6, MARCHF3, MEA1, CREBBP, RFLNB, FAN1, SRSF9, CPT1B, EIF2AK1, MAGI1, AP1M1, DIXDC1, NIBAN1, MSANTD4, CPSF3, KCNJ2, CRYZ, DYRK1A, ZBTB26, FAM110B, NFATC3, ABCA5, FRMD6, SHLD2, PUM2, TXNRD1, TM4SF1, SNX3, ZNF8, USP46, KMT2C, PSMA7, HNRNPA2B1, NBEA, FAM20C, RAB2A, BCL7A, MFN2, BLTP3A, GARS1, SPRING1, DIPK1A, RASA2, KDELR2, PDLIM3, PRRC1, APEX1, CARD10, KDM5C, PALLD, KMT2E, NAB1, BOD1L1, TTN, USF3, RPA1, CHTOP, PPTC7, CC2D1B, DHCR24, CNTFR, MAX, FILIP1, PCTP, DENND2C, RAB2B, PPP1R9A, FBP2, AMPD1, TRUB1, FRYL, CAMK2B, ZNF451, SHROOM4, HLTF, CLOCK, PPM1K, CLIC2, SH3GLB1, LATS1, ZMIZ1, GLG1, PKM, HP1BP3, EOGT, GSTM2, ZNF706, MICU3, KAT7, SPTY2D1, TENT2, TEAD3, IKBKB, RAPGEF2, STK24, EEF1A2, FAT4, PRCP, DDX17, ZBTB38, PPIG, PIK3CA, JUND, FAM32A, UBE2R2, RANBP6, AMOTL1, PSMG2, PTPN3, SRP9, SMG7, NATD1, BLTP3B, PDGFA, POGK, SLC16A7, NRAP, TMEM41A, ATP5F1A, ESR1, RPS9, PHRF1, STX12, IBTK, PSEN1, WDR36, LRRFIP1, FBXO28, CNST, PPP2R5A, OTUD3, SERP1, NUMA1, UBAP2L, SMIM12, INTS7, IPO8, SERINC1, UBE2K, URGCP, KPNA3, MATR3, MINDY1, AFG3L2, SEMA6A, FIP1L1, ACVR2A, KDM5A, H6PD, RFC1, ALG2, RPUSD4, CFAP97, ASCC2, TMTC1, EBAG9, FKBP4, TMEM60, FOXK1, COA1, TSPAN9, FOXP2, PCID2, GNPTAB, SIPA1L3, NEDD4L, SEC62, U2SURP, ANKRD13C, BNC2, GNAI2, ZNF91, NUP133, FKBP14, MAZ, ADPGK, CAVIN1, SLC4A7, ABHD2, WDR47, TMEM70, WDR48, TRIP11, GLUL, NELFCD, APPL1, CAPRIN1, NME2, CLPX, RC3H1, CARNS1, DYNC1H1, TSLIG3B, TYW3, SLC10A7, CTDSPL2, KLHL41, KBTBD6, PRRC2B, PEX14, LGALSL, ZNF281, SSBP2, SMARCA5, AKAP11, ARL6IP1, ATP1A2, HACD2, FPGT, SLC37A3, SS18, SLC25A34, PICALM, MYOM3, SRL, PRDX4, NOL11, TRA2B, CORO1C, SLC25A25, CNOT8, NR1D1, FN3K, RNF38, SLC35B4, SGCD, TP53RK, PTPRA, UBE2QL1, ITCH, BDH1, COBL, TP63, STX6, TUFM, LRCH1, CPEB3, HIGD1A, ARHGAP10, HIVEP2, FBXO33, ENY2, NEO1, SH3D19, CLTC, ITFG1, ATF7IP, KCTD3, SEMA4D, CENPC, SUPT7L, UBA1, PTPN1, NANP, MED15, CALU, CORO1B, CSGALNACT2, SORBS3, TSEN15, CDK12, NT5C2, LRCH3, NUDCD3, ARAF, TMEM38A, PRMT7, PNKD, PPM1L, PBRM1, ASH1L, TMEM47, NFAT5, FRZB, ORMDL2, SHPRH, YAP1, MTMR6, LARP4, HELZ, LSMEM2, ACTA2, DDI2, CLUH, KLHL8, GOSR1, BRD10, CCDC117, RBMX, RPF2, ASCC1, TMT1A, INTS2, HOOK3, CTCF, ARHGEF6, TBCA, ELAC2, ZER1, DNMBP, MTPN, COIL, MRPS30, NAA25, ZC3H6, TTC17, PANK3, FGL2, POPDC3, RC3H2, KLF15, ST6GALNAC3, WAC, LCOR, HDAC2, RPS6KA3, FGD4, ITIH5, HDAC9, MBTD1, EGFR, CCNG1, LASP1, PIP4P2, ZNF792, RPL17-C18orf32, TSLP, PARD6B, MAPK3, ABHD13, USP15, XPNPEP1, HMGN1, HMBS, KMT2A, ZKSCAN8, ABCA1, GABARAP, C6orf136, MED14, VPS11, ZBTB6, PTTG1IP, C9orf78, SATB2, HSF1, HSD17B4, SMAP1, OSBPL8, DHX15, ZNF532, GAN, PRPF8, PLEC, KLF7, BIRC6, ING4, ZMIZ2, USP31, UBE2H, EIF4E2, TRIM33, RDH14, GNAQ, B2M, NCOA3, NMD3, SLC16A3, ZCCHC17, SEC61A1, SCFD1, BHLHE41, IL1R1, HPS6, RERE, MAPT, FNDC3A, SMCHD1, TVP23B, HNRNPC, TRIM8, ARFGEF2, MON2, NCOA2, ARNT, TRIM69, RETSAT, INTS3, TNPO1, VPS52, DDHD2, CDK9, ABRA, KHSRP, HDHD2, GFM2, NOTCH1, ZNF652, VPS13A, SNX2, TAX1BP1, LIN52, PRKCQ, PLEKHB2, TOX4, RCAN2, MED26, MEX3C, CAND1, ATOSA, DDX52, BAZ2B, CYP2U1, PDP1, NR3C1, CCDC80, RWDD2B, RBBP5, HIPK3, MED23, ADGRA3, SLCO5A1, DGUOK, PEX19, ANXA2, OCIAD1, CYLD, AMN1, CAPZA1, ATE1, NADK2, HBP1, PFKFB2, DAG1, HBS1L, PHF6, PDE12, CAMKK2, ATG4C, TMEM106B, AGMAT, CSNK1D, MEIS1, SPTB, TIMM10B, SPG21, SNX17, SDCBP, EIF2B1, SAR1A, NCOR1, SARS1, SMAD3, SEPSECS, JCAD, GAB1, MAST2, CERS2, ROCK2, TCF7L2, PLBD2, RPL15, PDE4A, ACBD6, SAP30L, PIGZ, TLK1, COMMD9, SMURF2, TACC1, ARFIP1, METTL17, IPO9, SIN3B, DNAJC18, SNTB1, NIPA1, RAB18, RAPH1, MSS51, PIGT, PLCD4, BCLAF3, CAPN7, NFATC2, TMX2, MYO18A, COL6A3, PFKM, EMD, PTCD3, ZSCAN31, ANKRD40, DMXL1, GMFB, EIF2S3, DNAJA1, GTF2H1, OTUD5, TMEM120B, ZNF24, ZFP36L2, AMBRA1, MAP4K3, PCNT, SNX19, SETBP1, BICRAL, FEZ2, VCPIP1, FLAD1, COL4A4, MECP2, GIMAP6, DNAJC13, ABHD3, SNX9, APH1A, NDEL1, H2BC4, HEATR5A, RTN3, PKN2, ATG2B, UBR5, ZNF264, IMPACT, XK, ENPP4, GPATCH2L, ZCCHC3, HSP90AB1, KIF1C, CLTCL1, TM7SF3, TPM4, TACC2, THRB, ATP6V0A1, MCTS1, SIAE, TBC1D5, TBC1D22B, PDCD7, BBS10, ZFYVE16, FBXO6, RB1, EIF4EBP1, ELOA, RBBP9, PCBP2, PSMF1, SNIP1, EBF2, SFXN1, SCAF4, CRADD, ANXA4, UBALD2, UBXN4, NOL10, PPM1F, TMX1, WDCP, CALM2, ALG10B, DENND2B, LAMB1, KBTBD4, HOXB4, ARHGAP28, SP4, KIAA1217, TMEM39B, LTN1, RNMT, ABI1, AFF1, PRKAG3, OLFM1, MIEF1, API5, NDUFA10, RAB6A, HSF2, TMEM38B, MLYCD, SYNE2, BAG1, CPEB4, AMIGO1, ZC3H11C, WIPI1, KIAA1958, SMARCC1, HIPK1, SMAD2, HEYL, MYLK, NDST1, UBA3, DNAJB5, ARMC10, ABRAXAS1, CLPTM1L, SURF4, FIZ1, ADGRE5, PDE4D, XPNPEP3, NR3C2, VGLL4, SLC35D1, FLNC, COPB2, FBXO30, BAG3, EPDR1, ELK3, PALS1, RRAGD, VEGFA, ZNF644, TBL1XR1, PARP11, MYCBP2, WARS1, C19orf12, CLDN12, MTA3, HNRNPU, VPS45, NUBPL, MSRB3, PTPRG, MED17, MCMBP, RNASEK, LIG3, FBXW5, SLC35A5, ARRDC4, ETNK1, TOMM70, XRCC5, MFGE8, CXCL16, STXBP5, SCAMP2, GSE1, SELENOT, CMYA5, TIMP3, PSMG1, UBN1, RORA, CNN3, PYGM, CCSER2, PEX26, RPL41, ENTREP1, MTOR, CSTF2T, WBP2, OSBPL11, TUBB, LIN7C, PCCB, VAMP2, SEC63, ZNF383, SMIM14, ARPP19, YES1, DAPK2, NDUFA9, PSMB1, CTTN, ATP1A1, PHPT1, PAPOLA, PCNX4, PPP1R12B, CCDC50, RNF181, SAMD8, UFM1, ATP6V1H, ASPN, DVL3, JARID2, ZNF207, MOGS, RHOT1, FUBP1, BRD2, ZBTB21, MPLKIP, LYSMD1, PREX1, GPATCH8, STRADA, CEP43, SLC35A3, C1R, MAP3K20, ITGAV, PWWP2A, CEP170, MYLK2, STXBP3, SCYL1, CSDE1, CLIC5, KPNB1, KLHL31, STT3B, EML1, ABCE1, LTBP1, QKI, URI1, ATG3, ZNF423, DHX36, ALDH2, PGM5, UACA, IPO5, GSN, MRPL16, VRK3, GPAM, PRPF18, FLRT2, DCP2, SDHB, FSD2, ARHGAP5, ZNF25, SLC39A14, TRPS1, ARRDC3, IRF2BPL, PRKG1, OSBPL9, MRPL4, ZXDB, NSD3, ZNF827, FOSL2, OXCT1, RBM33, ATXN2, PROSER1, GLS, MLIP, SYNM, NDFIP2, UBXN2A, IFT46, HK1, KTN1, TMEM167B, ZFP91, RNF141, EXOSC6, FAM168B, LRR1, EMC10, RPL22, DPYSL3, HIVEP3, SEMA3C, SRSF1, TMEM143, IDO1, HEATR5B, YPEL2, PIK3C2A, NEDD4, ZMYND8, PCIF1, KRR1, SLC30A5, MRPL15, UHMK1, SLAIN2, SEPTIN2, BTBD6, RAB7A, C5orf22, NEMF, ZFYVE9, PPP1R10, SOX6, ARHGEF12, CWF19L2, HYCC1, OSBPL6, TOR1AIP1, ZMAT3, RAB8A, SLC47A1, TXNDC9, DOLPP1, ANP32B, GLCE, LSG1, AUH, ILK, SAFB2, BTBD3, CUL1, ZNF260, ANGPTL1, WNK1, ZBTB4, TMEM87A, USP9X, ZNF253, ANKRD17, NIPBL, SPATS2L, STAT3, AP3S1, GATAD2A, HACD3, SPARCL1, SLC12A6, SLC11A2, GTF2IRD1, BAG2, IRF2BP2, MTHFD1, SSR1, HDAC4, LRPPRC, PWWP3B, IMP4, PPP1R11, PHIP, SLC35E2B, PABPC1, LSM14A, HSPBAP1, C6orf89, USP39, ARID2, ZNF33A, COQ5, REV1, PHF21A, CYFIP2, KIF1B, STOML2, LRRC8A, HOXA13, TRMT6, RBM28, PKIG, TTC7B, MTMR12, HCFC1, ACTR8, GTF3C1, SPATA20, HOMER2, GPD1L, POLR2K, CREBL2, CAAP1, ZFPM2, XIRP2, PAN2, AP1G1, ATP8A1, DENND4A, SMC5, RBMS3, BCL7B, KBTBD7, STRIP2, PACS2, NUMB, CALML6, SMC1A, MKRN1, RAB5C, KCND3, MYF6, SPIRE1, NXT2, PPA2, ERMP1, GPD2, DENND11, AFF4, DCN, DGLUCY, MAPRE1, EID2, DENND5A, ITSN1, SSPN, MCM6, RAB11FIP2, CAP1, CNOT1, FARSA, ADIPOQ, OSBP, ZMYND11, UBE2J1, P2RY2, HTT, CLPTM1, OAT, PACSIN3, STX17, LRRN1, CALM1, PLEKHA1, THAP12, NCOA1, ADAR, LYVE1, ZFC3H1, WBP4, UBQLN1, MIER1, VAMP4, LGR5, MYO1B, PARVB, BCL9L, GORASP2, LRP5, ZBED6, CRK, NEDD9, UBIAD1, CACNA1S, ARPC5L, PLAAT1, PCNX1, UBR1, MTHFD2, PPARGC1A, SOS1, PPIB, WDR1, RRBP1, ZNF516, ROCK1, CCNC, PSME4, GADL1, DNAJB1, ANGEL2, ASF1A, SLTM, MTMR3, ARMC1, PAPOLG, SLC39A9, EIF4G3, VPS54, MKRN2, ACADM, RBFOX1, CDC42BPA, DYNC1LI1, PCBP1, ARHGEF18, FBXO40, OSGIN2, YIF1B, PTBP2, NXPE3, ADAT1, ZNF774, LRRC2, ATF6, AP2B1, SCAMP1, ATF2, ZBED3, NSF, GPCPD1, CRTAP, GIGYF2, DCTN4, PNRC2, PAFAH1B2, NMT1, USP22, ATP5F1E, MXD1, VPS37B, ATP6V1B2, EDF1, CEP350, APOOL, EIF2B3, ALG9, FERMT2, MRTFA, ZDHHC21, ITGB6, PER1, CD2AP, FYCO1, NRP1, ACBD5, HINT2, PSMA3, DNM1L, COPRS, CCSAP, SEC23IP, AGBL1, CDK14, NAMPT, PIAS2, NOTCH2, EWSR1, MDH1, RNF138, FARSB, EIF4G2, NUFIP1, POPDC2, ERBB4, DNMT3A, ECI1, MTSS1, EIF2AK2, ANKRD10, DICER1, CREM, SUN2, NBN, LMAN1, BBIP1, RBM27, CSPG4, RSBN1L, MGLL, TUBE1, SRPK2, UTRN, NDUFAF8, CTNNB1, PRDX1, KALRN, SRRM2, DENND4B, SBNO1, CCDC107, ARL3, CACNG6, STARD7, EIF3B, PAM, KARS1
Column: mmc1.xlsx-Table_S3-Table_S3_Integration_of_RNA-seq_and_AGO2_eCLIP-seq_datasets_Third_column_lists_AGO2_eCLIP-seq-defined_miR-1_target_genes_that_were_up-regulated_in_miR-1_KO_muscle

Genes (251): GADL1, NPLOC4, NEDD4L, TBC1D15, CTDNEP1, CACNG6, STXBP3, CLCN3, TBL1XR1, SLC16A3, MAB21L1, STRIP2, RB1, CUL1, CCNG1, SMIM14, CYLD, PKM, MAPT, GPD1L, TCF7L2, SYNM, AP3D1, PANK3, SLC25A25, MTMR3, AP3S1, CALM1, PAICS, BHLHE41, HMGN1, UHMK1, TMEM60, QSER1, SCAMP1, TTC7B, ARFIP1, PRRC2B, MTMR6, WBP1L, TMTC1, EIF4G2, NDRG3, ANP32E, SERP1, PIAS2, LAPTM4B, ANKIB1, DAPK2, CCNK, PER1, SRPK2, GPD2, RNF111, MYLK2, FKBP8, POGK, VMA21, PYGM, TEF, PER3, DBP, ARF4, NR3C1, NRIP1, SLC10A7, ATP8A1, ATE1, ANKRD23, SSPN, WBP2, SORBS3, GPT2, EMC10, ECPAS, G3BP2, ANGEL2, STAG2, TIMP2, USP9X, RORA, SNX13, KPNB1, DCTN4, SAMD8, PPM1L, BTBD9, PPIL1, MRTFA, SLC44A2, CDC50A, GNAQ, CMYA5, OPA3, PDLIM3, OSBP, SMG7, MSRB3, AKAP11, PACSIN3, SYNGR1, UBE3C, SCP2, XPO7, HIPK1, GRB2, TECR, AZIN1, NCK2, PRKAG3, H6PD, ENY2, ANKRD13C, RAB6A, HIPK3, FEZ2, UBXN2A, EIF4EBP1, KIF1C, SSR1, ANP32B, SURF4, RNF14, OSBPL6, ARL3, TLK1, NRAS, C1GALT1, RNF141, ABHD17B, HACD3, DIPK1A, IBTK, ALG2, DPY19L4, EIF2AK1, PFKM, MAP3K20, NXN, PKIG, STT3B, ASPH, TTC3, GNPTAB, SUZ12, PLCD4, MSS51, MAPRE3, ARPP19, CXXC5, ATP6V1B2, CLDN12, JARID2, TNKS2, SRL, CD164, NCKAP1, FOXN3, SNX17, SMAD3, API5, MLEC, RC3H2, DNPH1, CAPN1, ZMYND11, CLASP1, FYTTD1, POPDC2, HIVEP2, SGCB, PRKACB, AHCYL2, PEAK1, GMFB, MED26, LMBR1, DNAJC5, NEK9, TTC17, MICU3, NUDCD3, SAP30L, SOX6, FERMT2, SEPSECS, XK, PPP2R3A, BPNT2, PLAAT1, CCDC50, DNAJC18, ENPP4, USF3, TOR1AIP1, UBALD2, MYF6, FGD4, HDAC4, XRCC5, THAP12, SEMA4D, COBL, RRAGD, NIPSNAP3B, ASCC1, KMT2C, SMAD4, ABCC9, ELOA, ALG9, CAPRIN1, ANK1, NDST1, SPIRE1, USP46, EPS15, UBE2R2, AP1G1, TDG, TBC1D23, NDEL1, CNIH1, NEO1, ADGRA3, ACVR2A, CALM2, MET, PAFAH1B1, RAB2A, CLIC5, CTR9, LATS1, CCNY, RALGAPB, SUGT1, ATP6V0A1, GLUL, EML1, PUM2, BCAP31, LRRFIP1, TMCC1, RDH14, ITFG1, RHOBTB1, MON2, STRADA, BET1, SLC37A3, PTBP1
Column: mmc1.xlsx-Table_S3-Unnamed_2

Genes (12): PDLIM3, SPIRE1, PTBP1, SERP1, PEAK1, NIPSNAP3B, PPIL1, CAPRIN1, ARF4, NRAS, KPNB1, SURF4
Column: mmc1.xlsx-Table_S7-Unnamed_2

Paper: PMC12214129
